Paper: PMC7683227
Source: Rummagene, which extracts columns of genes from supplementary tables. Genes are given as human symbols even where the study used another organism, and not in the table's order.

Column: main.nxml--Gene_symbol
Caption: **Table 1**  The targets of the Rhizoma PolygonatiTOP2BESR1HSP90AA1PTGS1PTGS2MAOBRXRAPCP4PDE3APKIAADRB2SLC6A4GABRA1ARMAPK14GSK3BCDK2PPARGPRSS1CHEK1NCOA1CCNA2NOS2ESR2DPP4CYCSMPOCDK1VEGFABCL2EGLN1TP53AHRNCOA2RELAAKT1FOSBAXMMP9CASP3HIF1AFOSL1FOSL2CCNB1IGF2ALOX12NFATC1TDRD7NOX5FABP5APODKCNH2CHRM1PON1JUNMAP2SCN5ADRD1CHRM4HTR2ACHRM3ADRA1DPGRCHRM2ADRA1BCHRNA2OPRM1CASP9CASP8PRKCATGFB1LACTBL1FASNCATMTORSOD1PLA2G4ANR3C2CDKN1ANR1I2ABCC2STAT3IL2PTAFRBCL2L1PPM1BPTPN1PPP1CCPPP2CAPPP2R5AHSD11B2HSD11B1FGF1FGF2HPSEF2NPC1L1NR1H3RORCCYP17A1HMGCRCYP51A1SHBGSREBF2RORACYP19A1CYP2C19SLC6A2SERPINA6G6PDBCHEACHENR1I3NR1H2PTGER1PTGER2VDRCES2PTGESDHCR7PPARAPPARDSQLEPTPN6PTPN2GLRA1FDFT1UGT2B7POLB
Genes (129): CYP2C19, PTGS1, TGFB1, NOX5, STAT3, CCNA2, UGT2B7, GSK3B, SREBF2, CYP19A1, KCNH2, NFATC1, FOSL1, NR1H2, TOP2B, CHRM4, PGR, CYP17A1, PCP4, MAPK14, PTPN1, MTOR, OPRM1, PPARG, SLC6A4, ACHE, PON1, EGLN1, NOS2, HTR2A, NR1I3, RELA, NR1H3, PTGES, ESR2, DPP4, PLA2G4A, BAX, PPP2R5A, SCN5A, FABP5, DHCR7, IGF2, SERPINA6, VEGFA, PPM1B, PPARD, FGF2, RORA, TP53, HSD11B2, PTGS2, PTPN2, CASP9, ADRA1D, NCOA2, HIF1A, FGF1, GLRA1, F2, MPO, PRSS1, AKT1, ADRA1B, RXRA, SLC6A2, PPARA, PRKCA, G6PD, CASP8, CDK2, PTGER2, PTPN6, HSD11B1, NR3C2, CHRM1, CHRNA2, AR, CAT, FOS, CHEK1, BCL2, PTGER1, SQLE, PPP1CC, ESR1, GABRA1, NR1I2, PTAFR, PKIA, LACTBL1, SOD1, POLB, FASN, CYCS, PDE3A, CYP51A1, IL2, HMGCR, MAOB, CASP3, NPC1L1, CDKN1A, MMP9, AHR, CDK1, ADRB2, ALOX12, CHRM3, HSP90AA1, PPP2CA, JUN, BCHE, FDFT1, BCL2L1, CCNB1, APOD, ABCC2, CES2, VDR, DRD1, TDRD7, FOSL2, MAP2, SHBG, CHRM2, RORC, HPSE, NCOA1
